Paper: PMC9887161
Gene lists read by software from the paper's tables and supplementary files (Rummagene). Names were converted to human gene symbols, whatever the organism studied; row order is not kept.

Column: fphys-14-1070241.nxml--Recognition_domain
Caption: Several HDACs appear to be involved in the regulation of specific cartilage genes (**Table 3**)  List of enzymes involved in the modification of histones in human OA cartilageHistone acetylationHDAC1HDAC2HDAC4HDAC7SIRT1SIRT6Histone methylationSET-1AEZH2LSD1DOT1LPRMT5
Genes (13): ASPH, CBX7, CHD1, DNMT3A, DNMT3L, EED, KDM4A, KDM5C, MORF4L1, PHF20L1, PRTN3, UHRF1, ZCWPW1

Column: fphys-14-1070241.nxml--Enzyme
Genes (10): DOT1L, EZH2, HDAC1, HDAC2, HDAC4, HDAC7, KDM1A, PRMT5, SIRT1, SIRT6
